Paper: PMC13566214
Gene lists read by software from the paper's tables and supplementary files (Rummagene). Names were converted to human gene symbols, whatever the organism studied; row order is not kept.

Column: v1.xml-Table_1-Case_No
Genes (8): C2 C9 C4A C3 C5 C7 C6 C12orf57
